Paper: PMC11598704
Source: Rummagene, which extracts columns of genes from supplementary tables. Genes are given as human symbols even where the study used another organism, and not in the table's order.

Column: fonc-14-1456710.nxml-Table_1-DUBs
Genes (27): BRCC3, COPS5, OTUB1, OTUB2, OTUD1, UCHL3, USP1, USP11, USP14, USP15, USP2, USP21, USP22, USP24, USP28, USP29, USP3, USP32, USP38, USP39, USP4, USP42, USP43, USP44, USP51, USP54, USP9X

Column: fonc-14-1456710.nxml-Table_1-Substrates_in_GC
Genes (15): AURKB, E2F4, FASN, GPX4, HKDC1, ID2, KRT80, MAPK1, MTA2, NUDT1, PKM, PLK1, PLK4, RBM39, STIP1

Column: fonc-14-1456710.nxml-Table_2-DUBs
Genes (5): TNFAIP3, UCHL1, UCHL5, USP10, USP15
